Paper: PMC11338091
Source: Rummagene, which extracts columns of genes from supplementary tables. Genes are given as human symbols even where the study used another organism, and not in the table's order.

Column: mmc1.pdf-1-Gene_Name
Genes (8): ABI1 ACTN1 EIF4EBP2 FBXO39 PRKCZ ROBO3 SAMHD1 SLC38A1
